Paper: PMC7477354
Gene lists read by software from the paper's tables and supplementary files (Rummagene). Names were converted to human gene symbols, whatever the organism studied; row order is not kept.

Column: Table_1.XLS-Table_1-Gene_Name
Caption: (≥5 DP ≤ 20 and DP ≥ 20) were parsed for further downstream annotation (**Supplementary Information**)  Click here for additional data file
Genes (27): ADA, ANG, ATP6V0A2, BRCA1, BRCA2, CAPN3, COL6A1, CYP11B2, CYP1B1, DNAAF1, GJB6, GNPTAB, HBB, HEXB, KRIT1, MCCC1, MCM8, MRE11, MT-CYB, NF1, OPA1, OTOF, PRICKLE1, PRLR, RHAG, TP53, USH2A

Column: Table_1.XLS-Table_2-Gene
Caption: (≥5 DP ≤ 20 and DP ≥ 20) were parsed for further downstream annotation (**Supplementary Information**)  Click here for additional data file
Genes (8): ADA, BRCA1, BRCA2, COL6A1, DNAAF1, HBB, HEXB, TP53
